Source: Rummagene, which extracts columns of genes from supplementary tables. Genes are given as human symbols even where the study used another organism, and not in the table's order.

Genes (18): FAU, HTR1E, PSMD1, RPS13, RPS15, RPS16, RPS17, RPS18, RPS19, RPS20, RPS21, RPS23, RPS24, RPS26, RPS27, RPS28, RPS29, RPS5
Column: main.nxml-Table_2-Descriptive_Statistics

Paper: PMC11040061
